Paper: PMC10100713
Gene lists read by software from the paper's tables and supplementary files (Rummagene). Names were converted to human gene symbols, whatever the organism studied; row order is not kept.

Column: spectrum.04438-22-s0002.xlsx-Table_S5-Unnamed_2
Genes (18): GATA1, HNF1A, FOXP3, GTF2I, LEF1, TBP, RXRA, AR, STAT4, YY1, ESR1, USF1, IRF1, MYC, SRY, VDR, JUN, XBP1
